Paper: PMC5851908
Gene lists read by software from the paper's tables and supplementary files (Rummagene). Names were converted to human gene symbols, whatever the organism studied; row order is not kept.

Column: main.nxml--Code
Caption: and development, and their similarity with p42.3 protein was calculated, with results shown in **Table 1**  p42.3 reference protein in the regulatory pathways of cell apoptosisS100A11RASS100A2CIB1PAK1S100BS100A4
Genes (6): S100B, S100A11, S100A2, S100A4, PAK1, CIB1
